Paper: PMC9744541
Source: Rummagene, which extracts columns of genes from supplementary tables. Genes are given as human symbols even where the study used another organism, and not in the table's order.

Column: GGN2-1-e10024-s001.xlsx-Intersection-Name_gene
Caption: 22, 24, 29, 30, and 32, with values ranging from 0.07 to 0.16 (Table **S3**)  Table S3 Lists of SNPs belonging to the top 1% of the FST, XP‐EHH and ΔROHProp statistics and the SNPs that belonged to the top 1% for at least two methods  Click here for additional data file
Genes (89): RASGEF1B, SRSF3, DLGAP4, NDRG3, MAPRE1, PXT1, CPNE5, MANBAL, ZNF341, BPIFB3, FGD2, BPIFB2, TGIF2-RAB5IF, MAP1LC3A, MYL9, ASIP, CCSER1, RALY, KCNJ16, NCOA6, ITCH, MOXD1, SETDB2, EIF2S2, LDLRAD4, PNPLA1, KCNJ2, PXMP4, PRDM8, COMMD7, RBL1, CHMP4B, GHRH, TRIM13, EBPL, FNDC3A, MTCL2, CMTR1, SPRYD7, MIMS1, EPB41L1, DSN1, MC5R, ETV7, SNCA, CAB39L, KCTD20, SRC, STK38, BPIFA2, PRKG2, ME2, RCBTB1, AAR2, NECAB3, SLA2, CDADC1, ANTXR2, BPIFB4, SUN5, MROH8, CDKN1A, DYNLRB1, PPIL1, MRO, KCNRG, TP53INP2, CNBD2, BPIFA1, RNASEH2B, MLNR, CCN2, BPIFB6, PIGU, KPNA3, MC2R, MTCH1, PHF11, AHCY, PI16, EFCAB8, DNMT3B, RPN2, TGIF2, TLDC2, MMRN1, SAMHD1, BPIFA3, BRPF3

Column: GGN2-1-e10024-s001.xlsx-Top_1_XP-EHH-Name_gene
Genes (287): ZFAND3, MED20, FOXP4, TAF8, PSMB9, MRPL14, LY6G6C, BAG6, GNG3, SMOC2, OARD1, WDR74, PI16, SYCP2L, GUCA1B, UNC5CL, NOTCH4, ATAT1, NXF1, BAK1, NCR3, MCCD1, TREML1, CAPN11, FGD2, BTBD9, IP6K3, CYP21A2, BRPF3, TFAP2A, ELOVL2, CREBL2, SAPCD1, LHFPL5, THBS2, ROM1, USP49, CSNK2B, RING1, LRRC73, AGPAT1, VARS2, ABCC10, PTK7, VPS52, CMTR1, TJAP1, RIMS2, ENPP5, STOM, PRRC2A, MPIG6B, PACSIN1, AARS2, DNPH1, VEGFA, PRPH2, ADGRF5, CSMD3, LY6G5C, ETV7, ARG1, ZBTB12, SRSF3, RNF8, HIVEP1, UQCC2, ADTRP, MAN1A1, NELFE, KCTD20, DEFB1, SRPK1, TAPBP, TMEM217, KIT, PPARD, LTB, XPO5, APOM, TOMM6, GPANK1, CALHM6, ENPP4, SPAG11B, ATP6V1G2, FRS3, TNXB, ABHD16A, BYSL, PBX2, ANKS1A, FANCE, BTNL2, NEU1, NFYA, MRPS10, SLC39A7, COL11A2, TAP1, DXO, MED23, HSD17B8, TRAPPC3L, ITPR3, SLC30A10, CDSN, B3GAT3, GANAB, MDGA1, GRM4, SUPT3H, POLH, INTS5, HLA-DRB1, GLO1, POLR1C, CLPS, PFDN6, MAD2L1BP, AGER, TDRD6, PXT1, SLC25A27, ADGRF1, GPSM3, MAPK14, EPRS1, NRP2, UBXN1, RPP21, SLC35B2, MDFI, TAF6L, DNAH8, ADGRF4, KIF6, DRC5, KLC4, NEDD9, MAK, SAYSD1, FLOT1, YIPF3, EDN1, MEP1A, KIFC1, C6orf52, WDR46, CUL9, ANKRD66, MTCH1, TNF, TFEB, TREM1, TBC1D22B, TSPO2, ATF6B, UBR2, SKIC2, ZFPM2, BSCL2, PLA2G7, SLC22A7, CUTA, STX5, HMGA1, CHRM1, VWA7, DDX39B, WDR27, BLTP3A, TMEM179B, SRF, SLC44A4, TULP1, APOBEC2, C6orf15, CLIC1, BPNT1, DEF6, SPATS1, MLN, GLP1R, NFKBIL1, LRRN4CL, DDR1, DDAH2, ZNF318, CDC5L, MRPS18A, TMEM223, RSPO2, GPR19, PSORS1C2, TBCC, GTF2H4, CRIP3, ZNF76, HSPA1L, PHF1, CCHCR1, RXRB, DHX16, RPL10A, TEAD3, FKBP5, MCM9, KCNJ2, CYP39A1, LTA, DUSP16, VARS1, CLIC5, BICRAL, SPDEF, ZBTB22, TREML2, DLK2, MAPK13, PIM1, CUL7, PPT2, AIF1, TMEM170B, TCF19, PARD3B, GNL1, STK38, KCNJ16, PAK1IP1, ABCF1, GTPBP2, CPNE5, TREM2, DAXX, LY6G6D, RUNX2, SLC29A1, RPS10, EHMT2, KCNK5, PPP1R18, CDKN1A, PRRT1, MOCS1, PSMB8, ENPP3, DAAM2, GNG5, CCND3, RNF5, NUDT3, GCM2, GUCA1A, MRPS18B, UQCC3, PPP1R10, KCNK17, MRPL2, TTBK1, SLC22A6, TRERF1, BRD2, CALHM5, SLC3A2, MDC1, TCP11, LRFN2, DACT2, TAF11, BORCS5, GCNT2, EML3, SCUBE3, LEMD2, EGFL8, SYNGAP1, PNPLA1, SLC26A8, DEFB4A, RGL2, TMEM63B, RCAN2, PPIL1, CSKMT, PGC

Column: GGN2-1-e10024-s001.xlsx-Top_1_FST-Name_gene
Genes (160): ITCH, RASGEF1B, DYNLRB1, SUN5, STAU2, CCSER1, EIF2S2, THAP9, LYSMD2, PSKH2, CCN2, NBEAL2, NNAT, KPNA3, CRISPLD1, HNRNPD, PHF11, RCBTB1, TGIF2, SETDB2, RDH10, RALY, CYP19A1, PI15, KLHL18, BPIFB6, MYL9, TP53INP2, TTPA, MC5R, CRH, RPRD1B, SLA2, MOXD1, CTNNBL1, ACSS2, GGH, BPI, MROH8, SCD5, MAPRE1, LDLRAD4, MAP1LC3A, MMP24, WWP1, HNF4G, BPIFA2, ABCA5, MRO, MANBAL, DNAJC5B, YTHDF3, SBSPON, RPL7, TMOD2, AHCY, MAP2K6, PHF20, UQCC1, BMP3, SRC, TRPC4AP, NCOA6, BPIFB3, CYP7B1, DMXL2, EFCAB8, RALGAPB, DNMT3B, PTPN23, NECAB3, NDRG3, CPNE1, TERF1, SPAG4, TGIF2-RAB5IF, CHMP4B, PDE7A, PTH1R, AAR2, EPB41L1, SNCA, CEP250, GHRH, MIMS1, SAMHD1, GLDN, CNBD2, EDEM2, FNDC3A, SPRYD7, PRKG2, SEC31A, KCNJ2, KIAA1755, CCDC12, TTI1, BPIFA3, MMRN1, PIGU, BPIFB4, EBPL, TGM2, CBFA2T2, ATP6V0D2, PROCR, SETD2, CDADC1, MLNR, ANTXR2, GSS, KCNJ16, VSTM2L, CPNE3, PLAC8, RBL1, SCG3, TLDC2, DSN1, ARMC1, BPIFB2, TRIM55, CA2, KCNRG, SNTA1, COMMD7, LIN54, HNRNPDL, PRDM8, ASIP, BPIFB1, SCAND1, CNBD1, PXMP4, MC2R, RNASEH2B, SACK1C, CAB39L, RMDN1, CDK5RAP1, FGF5, GGT7, CNGB3, ENOPH1, ERGIC3, RPN2, TMEM150C, MYL3, RBM12, BLCAP, TRIM13, BPIFA1, ME2, GDF5, COPS4, MYH7B, DLGAP4, ZNF341, MTCL2, ABCA9

Column: GGN2-1-e10024-s001.xlsx-Top_1_ΔROHProp-Name_gene
Genes (143): EIF2S2, MBOAT2, ODC1, BPIFA2, NOL10, BPIFB4, CDADC1, MYL9, HHIP, PPIL1, TGIF2, PXDN, PYURF, TPO, CIMIP5, EPB41L1, LPIN1, TRIM13, MC5R, SPRYD7, MC2R, EBPL, GHRH, RNASEH1, E2F6, PRDM8, CHMP4B, FNDC3A, CCN2, ETV7, TIGD2, GRID2, AAR2, HERC6, BPIFA3, HPCAL1, GREB1, ADAM17, TRAPPC12, GOLIM4, STX7, BPIFB3, GPRIN3, KIDINS220, PHF11, NTSR2, SNCA, ALLC, BPIFA1, BPIFB2, RASGEF1B, KCNF1, MROH8, BRPF3, MMRN1, CDKN1A, CAB39L, ROCK2, DNMT3B, PNPLA1, NAP1L5, KPNA3, SUN5, PI16, TAF1B, ITGB1BP1, MAPRE1, SLC18B1, TGIF2-RAB5IF, ASIP, MANBAL, RALY, RPN2, PIGU, COLEC11, EIPR1, HERC3, RCBTB1, SLC66A3, MOXD1, UNC5D, CMTR1, RRM2, PRKG2, KCNRG, CNBD2, ASAP2, RNASEH2B, BPIFB6, ASXL1, DYNLRB1, ANTXR2, ATOH1, RNF144A, NCOA6, PXT1, RPS7, AHCY, ITCH, RCBTB2, MAP1LC3A, EFCAB8, ME2, CPSF3, DSN1, RPS12, MIMS1, KCTD20, PXMP4, COMMD7, FGD2, LDLRAD4, SETDB2, NOL4L, DLGAP4, IAH1, NDRG3, SAMHD1, MTCL2, GRHL1, RBL1, MLNR, MTCH1, MYT1L, CPNE5, PPM1K, MRO, KLF11, SNTG2, RSAD2, CCSER1, FAM13A, NECAB3, KIF3B, TP53INP2, STK38, ATP6V1C2, SRC, TLDC2, SRSF3, ZNF341, SLA2, SH3YL1

Column: GGN2-1-e10024-s002.xlsx-iHS_sweden_top0_5-Name_gene
Caption: of the iHS statistic in the UK and Swedish populations is given in Table **S2**  Table S2 List of SNPs belonging to the top 0.5% of the iHS statistic in the UK and Swedish populations  Click here for additional data file
Genes (283): PRPSAP2, FGF2, IQCH, NR4A2, MFSD6L, DHRS7C, AAK1, CDK19, URI1, WDR46, FFAR2, FFAR1, JAK1, LSR, DRC3, EFCAB7, ALDH3A1, LEPR, LCTL, FLII, COX10, SH3BP4, CD22, MRPS9, HAMP, ATPAF2, ZWILCH, ING3, RABAC1, ALG6, CACHD1, DOCK7, TNFAIP6, SGIP1, SYCP2, PHF10, FOXD3, SERBP1, GAP43, ACSBG1, MTG2, KIFC1, PLD6, FAM217B, ZBTB22, GABRB2, SYT7, XRCC1, GXYLT2, FYN, GPI, USF2, VWCE, TOP3A, KRTDAP, CDH26, TRAF3IP2, MYO10, C1orf141, AAGAB, THOP1, CUTA, DMKN, KANK4, FSHR, ULK2, ITPR3, ZNF285, COL5A2, PIK3R6, TNFRSF8, TIA1, TMCO1, LLGL1, MYO15A, VPS37C, DYNLT5, FOXN2, RND3, DDO, RGL2, INPP5A, ANTXR1, BIRC3, MOB3A, PREX2, ALDH3A2, MORF4L1, WASF1, EPAS1, TAPBP, ZNF575, ZNF574, CPQ, CEACAM20, ACAP2, TMEM163, AFG2A, WNT16, STX8, TSPYL4, GPD2, NT5DC1, MIIP, DDB1, BDH1, REXO1, SLC15A3, PINLYP, ZNRF1, STIM2, SMAD3, APOD, SKIC8, ETHE1, GALNT5, CPED1, LARP1, PPP1R2, COL3A1, FSHB, SLC22A16, GRK7, NUDCD1, SHMT1, SACK1G, SCML4, TARS1, SYCE1L, NKX6-2, GULP1, KALRN, NUDT6, PMFBP1, LDHD, HRH3, SLC47A2, RETREG1, WDR59, RSRC1, ERMN, SHANK2, SCN1B, LRRC10B, GID4, SHISA6, PFDN6, SAXO4, ATP10B, METTL24, MAG, WWOX, IDH3A, NPAS3, GRIK5, ASTN2, FAH, HPN, RIOK1, LXN, RBM38, CD5, ZNF180, PMP22, MKNK2, ZNF554, GRAMD1A, TMEM220, CNOT8, SLC5A10, DHX15, CACNG8, SLC25A21, TENM2, ATP1A3, FLCN, PDE4B, POU3F3, SPIRE1, ZNF229, CD177, TOM1L2, KCNV1, CFAP52, PUM3, PHLDB3, SYNGAP1, MIEF2, PDGFRA, FAM3C, HS3ST3A1, DNAJA4, MYH13, SLC39A3, PGM1, CLINT1, NFIA, BAK1, MAP2K3, AMACR, ALKBH5, FAM78B, TTC1, CFAP46, GAS7, CTCFL, KIF5C, TSPAN12, TEX101, AGAP1, MYOCD, ADAMTS7, UBA2, ADAMTS18, IRGQ, OSBPL2, KCNQ1, STX3, TPH1, PRELID3A, EFHD2, PPP4R2, FHAD1, CD6, SLC9A9, C2orf42, FGGY, CNTNAP5, PHACTR3, TBC1D2B, VAT1L, DSP, SGTA, IL12RB2, SMCR8, LYPD6, TRHR, IL23R, ARHGAP44, SPRY1, PLEK, CTRC, MAP2K5, ZFP1, SLC35D1, DAXX, LDB2, DRG2, CNRIP1, AP3D1, LRP1B, SCAMP4, MLF1, CASP9, PLCE1, TSPYL1, ABHD17A, IZUMO4, MS4A15, ADAMTS12, NCOR1, BIRC2, MFN2, RAVER2, RNF7, COL10A1, SLC16A10, GPR6, USP43, HTR1E, GFM1, KAZN, LYPD3, UCK2, HS6ST1, CACNG6, DNAI4, AFG3L2, PHF1, CDC40, FAXDC2, RAI1, FRK

Column: GGN2-1-e10024-s002.xlsx-iHS_uk_top0_5-Name_gene
Genes (254): NCLN, GMDS, CFAP36, CDCA2, CIRBP, GCLC, PLCG2, SYCP2L, LOXL2, SPOCK3, PATJ, LXN, GPR6, ZNF622, LAMA1, GRPEL1, PCID2, UVSSA, CMC1, CCDC191, PMEPA1, ZBTB16, TBC1D1, ECI2, SGTA, RBPJ, CLIC5, TRPC6, IL27RA, ABHD17A, PDCD5, DDO, PALM3, CACNA1A, NR1H4, MYBPC1, FRK, GPR39, SLC39A3, MMP20, SDHAF3, C10orf90, IRF4, ZNF554, GCM2, STAM2, MFSD6L, DNAJA4, MSRA, DNAJC6, TFAP2A, TRAF3IP2, SPICE1, CDK5RAP2, KDM1B, PCDH15, RORB, R3HDM1, ATP5F1D, PPP4R3B, DRD2, DYNLT2, NKX1-1, NUP153, GRIA4, GFM1, ZNF558, SLC22A23, USH2A, SLC17A8, ADAM28, TERF2IP, PIK3R6, KIAA0930, IDH3A, ZRANB3, CPZ, GAN, TDRD12, GAS2L3, SBNO2, ACOT11, NTS, NUDT19, ESRRG, RETREG1, LEPR, RGS12, SORCS2, MMP7, F7, HS6ST1, TMEM59, EPHB1, DYNC1I1, C1orf87, TARS1, ADGRF1, F10, IFT46, MIDN, KIF13A, RAB3GAP1, FGGY, FXYD6, ADTRP, ATMIN, TLN2, CDC40, PTPRM, MIPOL1, RPP40, METTL24, ANGEL2, FAM8A1, NAA50, TMEM163, WASF1, POLR2E, NPR3, CDK19, PHACTR1, CFAP300, CPED1, LDB2, HOOK1, TSPAN12, DEK, SLC16A10, LPGAT1, TMPRSS4, FYN, LRRC42, ANGPTL5, ARHGAP45, DCAF15, RFX1, STK11, ADCY2, TRMT44, CFAP90, FXYD2, MLF1, ACP5, LEPROT, RSRC1, GRK4, NCAM1, LSAMP, GRK7, PDK4, C2orf42, VASH2, MED28, IFT25, HTRA3, KARS1, TTC12, TADA2B, CEP164, BMP6, DDX18, SIN3A, SYT7, CELF5, GCNT2, R3HCC1, MYLIP, CAP2, CFAP184, FAM184B, PMFBP1, NCKAP5, HECW2, BIRC2, ZWINT, ACSBG1, CMIP, HIC2, EDN1, MAN2C1, TCEANC2, BLOC1S5, DARS1, TXNDC5, SH3TC1, TBC1D7, CRMP1, ZDHHC23, DPP10, RNF7, GAP43, NUP50, REXO1, TIA1, DSP, ARMC2, ADAMTS12, GULP1, RBMS3, YIPF1, TPH1, ACOX3, ECSIT, MBD3L1, SLC22A16, KLHL31, PDE4B, KLF3, ZNF831, RGS9BP, SCAMP4, THOP1, PHF10, S1PR4, MMP27, CPNE5, CACHD1, FAM151A, ANTXR1, ARCN1, PI4KA, BCO1, GRAMD1C, ERMARD, AMACR, STIM2, LCP2, WLS, HTT, MAK, SIDT1, MCF2L, HHAT, UBXN4, USF3, OSGIN2, ARFGEF3, BIRC3, ATP10B, FARS2, NBN, SCML4, YAP1, AASDHPPT, ELOVL2, CEP126, ANKRD27, TBC1D14, MAEA, ADRA2C, PHLDB1, SKIC8, LDLRAD1
